Paper: PMC5595094 (part 2 of 3)
Gene lists read by software from the paper's tables and supplementary files (Rummagene). Names were converted to human gene symbols, whatever the organism studied; row order is not kept.

Column: jcav08p2643s2.xlsx-List_2-List_of_Target_Genes_for_miR-182
Caption: Supplementary Table S5  Click here for additional data file
Genes (1294): ZHX3, CACNB4, LCA5, ATF7IP, TMOD1, GALNT2, ANKHD1-EIF4EBP3, FOXO1, PPP1R3D, NUDT21, NFIC, NFASC, FBXW11, PACS2, GK, C1GALT1, RETREG1, ZFP3, AREL1, SLC24A2, EIF4EBP2, BRWD3, RAPGEF5, BRPF3, SIK2, ADAM10, MOB1B, THBS1, NSG2, RHOBTB1, TMEM245, SCARB2, RAB22A, KCNJ5, NRSN1, EPB41L4B, STK17B, RWDD4, RCC2, SPAG1, ZNF532, UBXN10, METTL8, FAM13A, SGK3, MAP1B, IER5L, CLCN6, TRABD2B, ZBTB7A, MMD, FAM168A, CDK6, CALN1, ZC3H15, ELAVL4, STK35, HIF1AN, SH3BGRL2, H2BC9, PFN1, FBN1, STARD13, TECTB, MLLT1, LARP1, POLR1F, PDE4D, GPR85, IRF2BPL, RAB35, PDXDC1, UNKL, JAZF1, JADE2, ZBTB8A, RAPGEF4, PARM1, FBXO27, RAB6B, ROCK1, ETNK2, SHC4, SLC35C1, SLC30A10, TBC1D12, PAFAH1B2, CSE1L, SH3PXD2B, DONSON, VSIR, CNNM3, INSIG1, ESCO1, FYTTD1, DNAAF9, NAP1L1, CTDSP2, PHAF1, FOXF2, SOX2, FOXK2, PPP3CA, FARP1, ACADSB, EVI5, CBX7, NIPA1, TAT, GLRX2, TGFBR2, FEM1B, SBDS, RAD51, CENPP, EIF5A2, TP53INP1, SMIM13, TMEM150C, EEA1, VAMP3, RIMS3, ABL2, BACE2, SORT1, TUBD1, ZC2HC1C, BHLHE41, SKIL, VCL, SOX6, B4GALNT1, DTD2, SCN2A, EXT1, ATP9A, NF1, CYP1B1, SLC2A8, PHF21A, TSNAX, MYO9A, LRRC4, MAGEL2, RAB21, DOCK4, CLOCK, PRDM16, COL25A1, CALCR, ABHD13, FAM171A1, CRISPLD2, ADGRL1, PFKM, CDC27, CHST11, LRRC8C, MYO1C, KLF7, KIF19, FOSL2, EPHB1, CHMP1A, ADGRL3, SELENOI, PLCE1, PBX3, PAIP2, BCAT2, KCNK10, NSG1, ZNF24, OSBPL2, ZHX1, ILRUN, MCMBP, DTNBP1, SCML4, DUSP22, CACNA2D1, DSCAM, CD164, HMCN1, UBE2Q2, RNF217, CLIC5, GPR6, VAV2, SLC9A2, ITGB8, DLGAP2, NPTX2, SHROOM4, GJA3, OPHN1, COPS5, MYADM, CIAPIN1, KCNN3, CRACD, AJUBA, GNE, TMEM86A, DENND5B, ZMPSTE24, TRIM8, PTGER3, GPR158, UBE2R2, RNF44, SEPTIN7, ACAA2, CDC42BPA, PPP1R9A, MCFD2, CRKL, GPRIN3, GRID2, MAPRE2, FAM110B, PRRG3, KLHL2, SETD7, CEP41, CA10, SCN9A, SAMD12, MYRIP, EDNRB, KCNJ14, CDK1, POMGNT1, PRKAR1A, STK17A, BOD1L1, ONECUT2, NCOA4, ZBTB40, IL5RA, ETV3, CBFA2T3, PRAF2, IVNS1ABP, PPP1R1C, ESRRG, LHX1, SMARCA5, ZBED3, CEP76, KDM6A, PHYHIPL, ATXN3, LIN28A, VGLL3, ISL1, KPNB1, ARF4, MYO1D, PCDH10, UBE2W, ITPR1, UNC5D, PHF20L1, ST6GALNAC3, COL4A4, GATA6, MAN1A2, NRF1, DAB2IP, CREG2, UBASH3B, SLITRK4, ANKRD52, CYB5B, LRCH2, TOX, KCNJ6, ADCY6, RHOQ, BNIP3, PPM1A, ZFP36L2, AGAP9, SYNCRIP, TBXA2R, SLC35B4, SH3BGRL3, RAPGEF6, NOP9, ZNF189, LGI1, ACTR2, NT5DC3, MAK, SLC7A8, TMED2, MSL2, ELAVL2, HYCC2, KIAA1217, TCF19, INSL5, TPST2, SPRY3, PRR3, ADAM22, RICTOR, DAB1, PPP1R12A, RRAGD, PPIL6, ELL, PI4K2A, TAF4, MEIS2, TMEM106A, ACER2, ATP8A1, PIAS1, CHMP2B, CEP128, GCC1, CCDC177, ASAP1, LHX3, TOX2, NUP50, HECW2, PPIL1, ANKRD27, DCP2, AEBP2, TLCD2, ARMC1, RAC1, EIF3A, C9orf72, MACIR, SMAD7, TRIQK, MYT1L, USP15, RPS6KA6, RAD23B, EFNA5, RABIF, CD2AP, ZDHHC5, DENND2C, TRIO, KCNMB2, SS18L1, PAQR5, SINHCAF, PCMT1, SOS1, TUT4, TMEM170B, NID1, HSPA13, LRP12, AK5, UBE2L3, ZIC2, SESN3, RNF130, LSM14A, CCDC92, IFFO2, SLC44A2, OCRL, CCDC88A, REEP1, RALGPS2, SOCS7, JMJD1C, PHIP, GPR173, CDH7, CYRIB, GRIK3, INTS6, MYB, RECK, CBR4, AP3M1, BMPER, CCDC117, STMND1, DDI2, CAMK2N1, LPP, POU4F1, PAFAH1B1, CDK18, LDLRAP1, SFXN5, TCF7L2, MGAT5, MFAP3, UTP25, PRC1, DAZAP2, SATB2, CERS2, KLHL8, CDS2, ELL2, SNX4, IKZF1, SH3KBP1, RALGPS1, UBE3C, FHL1, FBXO41, AGO4, SPCS1, SH3BP5, APBA2, FNDC3B, JAKMIP2, KIF26A, IGF2BP1, ARL4C, BRMS1L, CELSR1, MTDH, DST, PPP3R1, GID4, FAM151B, CRISP3, IRS4, PABIR1, RARG, ATG7, C8orf44-SGK3, PLOD2, BPNT2, WDR47, ADGRB3, PDE11A, SMAD1, NDRG1, NABP1, ZFP36L1, GLRA3, FAM216A, NDNF, SKAP2, SLC30A1, AZIN1, CAMKK2, BICD2, CYB561, SLC6A9, SCN3A, ZNF451, NTNG1, FKBP15, KLHL7, GPHN, CCNY, PAPPA, FRS2, ATG16L1, SAMD4A, QSER1, EPHA7, TRIM66, SGMS2, XBP1, GDNF, B3GALT1, KCMF1, WHAMM, CTTN, RAB11FIP5, RGS7BP, ATXN1L, ACER3, COG3, IKZF3, SLC39A1, TNS3, WIPI2, ZCCHC3, CPEB1, MAPRE1, RGS17, MINDY3, MTURN, CTDP1, PCGF3, RFTN1, CBARP, ADAMTS18, RSU1, PGRMC2, CEP250, OTC, TMEM50B, DPY19L3, GDF6, ASXL3, MTERF3, PCSK5, AHR, WDR5, RNF183, KCNH5, SCN1A, FLNB, FRMD5, STOX2, SIK1, RAB27A, CAPN7, EIF3J, ARCN1, TNFAIP8, ADCY2, PDZD4, OTUD6B, FGD4, OGFRL1, PCDH8, MITF, SNAP23, CNIH4, TARBP1, GRHL2, ALDH6A1, MRTFB, PTPRG, TOB1, SNX17, PRR11, LUZP1, DCUN1D3, DEPDC1, BICD1, CFL1, SAMTOR, MET, SLC18A2, NPTX1, CUL5, CDH20, BMPR1B, RDX, OGT, GMFB, GPC1, ADAT2, GPATCH2, AGO3, TBX1, RASA2, ANLN, GABBR1, RUNDC3B, PPFIBP2, TRMT1L, ELAPOR1, TEX2, SAP30L, CADM1, MEF2C, NUMB, FN1, BDNF, RHPN2, LMTK2, NUS1, PPP1R12B, SLFN12, PDZD2, LIMS1, F13A1, PDZD8, FHIP2B, PPP1R2, NUP37, ERLIN1, VPS26B, SMG5, CD47, RAB2A, ANP32B, MEOX1, SNX22, AHCYL1, ARHGAP29, DDTL, CELF2, DOCK11, FAM167A, COL13A1, KCNC3, GAPVD1, TAF4B, LAMC1, MED12L, CCND2, C2orf68, TOPBP1, NEXMIF, PTCHD1, POU2F1, UBE2F, GPRC5A, ETF1, SEPHS1, RNF152, CREB3L2, SESN2, EGLN1, TXNRD1, TOX3, CAMSAP2, RD3, DSG2, DYNC1I1, OXSR1, HOXA9, AGO1, RAB23, DUSP1, CASD1, VAT1, NMT1, MAPK1IP1L, SV2C, SLC25A51, VAT1L, RAB3GAP2, NSD2, CCDC144A, HOOK3, TRPC4AP, TMEM218, ASTN1, TMEM41A, BABAM2, KCNK9, LRP10, CNGA3, RPH3A, PALLD, MPP1, GJC1, EIF2S1, CDC73, SLC6A6, SLC4A1, LASP1, DHX36, EPAS1, ZBTB20, RNF144B, KCNJ13, EBF3, CRTC1, EML5, SOWAHB, CACNA2D2, DRGX, PHF21B, KDELR1, RBM5, CCND3, UCK2, AGMAT, PLAG1, QKI, TNFSF11, GAN, PGAP4, KCTD16, PSME4, SH3RF2, ABHD17B, RALGAPB, SPAST, FOXRED2, XKR4, LRRC7, KLHL18, RAB19, EYA3, SOX11, PC, DOHH, ABTB3, TRIM37, DOCK9, CERS6, CNOT6, DNAJB9, ATOH8, PLCG1, DCX, WWC2, OAS2, PTPN4, EVI5L, KIF5A, SPIN1, SOX5, UNC13A, IPO9, TMEM231, L1CAM, CNOT2, GCNT4, KLF13, HSDL1, PPM1F, IGDCC3, CC2D2B, CHL1, MAP3K3, FGF9, TMEM178B, CDC37, VLDLR, WNT2B, CTDSP1, NMT2, IGSF10, PRP4K, CHIC1, SCRT1, TSPAN14, SPATS2L, INO80D, LRP1B, C2orf69, MEF2D, CREB3L1, DYRK1A, SH3GLB2, HSBP1, CLPTM1L, TMEM68, CREB1, RIMKLA, S1PR2, DNAL1, ATP1B3, PABPC1L2B, NSD1, FNBP1L, NIPBL, SPPL2A, NOVA2, PIP5K1B, PURA, USP13, ONECUT3, NAGPA, GRID1, PEG10, TSKU, PPP3R2, SWAP70, CBLN4, GXYLT1, ADK, PLEKHM1, ZBTB37, SLC8A1, ZBTB6, ABCD2, INSIG2, KCTD7, BACH2, EOMES, ALG9, ST3GAL2, CELF6, SEMA6D, BCL2L12, ZNF697, PLXNA3, ARFGEF3, CYCS, ZIC3, SGO1, MYO19, EVX2, KLF15, FAM53C, WASF2, PCMTD1, SF3B3, KAT7, FXR1, CHST10, SLC23A2, ZNF398, SLC22A23, DMXL1, UNC13C, DHCR24, EIF3H, TMEM115, VANGL2, DICER1, GRIA1, ADD3, MED14, NRCAM, RASA1, PABPC1L2A, BCL2, TRIM71, DGCR2, SCN8A, TTC39A, FBXO33, PLPPR4, HBEGF, CACNA1B, KTN1, ATXN1, SLC1A2, ZFAND5, SALL4, PPP1R11, MARCHF3, TLN1, RGS5, NUAK1, PPP1R13L, PCARE, TNKS2, PKN2, PLCL1, AAK1, PARPBP, RAB3B, CFAP418, SH3BP4, WDR76, TIAM1, CORO1C, IRAK1BP1, CD96, APLN, BPTF, PAN3, RAB10, NKX2-2, MTARC1, TP73, ACVR1, GNA13, POLR3G, USP5, DDAH1, KIAA0513, ANGPTL1, WASL, SREK1, VEZT, YWHAE, SPATA13, PAX6, NHLRC3, PIK3R1, SPRTN, PDE7B, KMT2A, BAG4, TMEM127, SEZ6L2, CLSTN2, STAG1, EGR3, KLHL28, IGSF3, CLCN5, GPR22, PRKD1, MAGI1, FNBP1, EFNB2, BMP2K, ADGRA2, RAB9B, TCP11L2, SEMA5A, CDC42BPG, TMEM47, APPL1, HDAC2, GSPT1, STAM2, CCSER1, ZNF827, FAM91A1, EPHX3, GLB1L, AMN1, TNS1, MBNL2, KIAA1549, ORC5, EIF4EBP3, FOXN2, KCNA2, POLH, BRWD1, ARRDC3, AP5M1, TMOD2, FYCO1, HDAC9, SPRY4, NLGN2, GRM5, TENM4, EIF5, ABCA2, ZCCHC14, MLX, KPNA3, CEBPA, ASPNAT, PTGR3, MAP1LC3B, RPL36A-HNRNPH2, FIGN, DENND6A, PPP4R2, PHF12, STUM, BORCS7, TAOK1, ARHGDIA, PNPLA4, MED1, NTN4, LMCD1, SCUBE3, SGMS1, FOXO3, WDR82, GRB2, DYRK2, WSB1, HES1, ANKRD44, GIT2, EBF1, IQSEC2, PLEKHG3, ARHGEF12, IGF1R, CNTN1, ZZEF1, RHOJ, NUFIP2, COL5A1, LMOD1, AMMECR1L, ATP8A2, ZHX2, ZBTB41, YES1, KLHL38, ZNRF1, PCGF5, PIK3AP1, PDE7A, N4BP1, CEP170B, DDHD1, ANK3, CADM2, KLHDC10, STK38, VPS53, CGGBP1, CCDC50, PTP4A1, TMEM198, SC5D, U2SURP, SPTBN2, PLEKHA8, OSBPL10, KLHL9, SLC39A13, SRSF6, FAM222B, CHMP7, TPD52, PDGFRA, ERC1, PRKACA, RTL6, CHST1, RAVER2, PCDH18, WHR1, RNF4, GCNT1, IMPG2, SLC26A9, MAF, LRIG2, PRKCE, SIRAL2, INIP, TNPO1, ELMO1, SLC35A2, NCALD, PPM1L, BNC2, SMCR8, GTPBP1, ANTXR2, MRAS, FAT3, DERL1, PDK3, SLC16A9, SEPTIN9, ERG, ESYT1, MTCH2, ASCC1, ARID3A, TTYH3, TSPAN4, YAF2, AMOTL2, POU3F3, FGF14, TEAD1, TRIB3, SYNE2, SH3BGRL, RIMBP2, PDK4, SLC1A1, MORF4L1, UQCC6, SLC30A7, CYLD, TAF15, DOK4, FLOT1, TBR1, REPS2, SLC33A1, BHLHE22, SPSB4, PTPRN2, ATAD2B, PAN2, ADGRL2, SLC25A10, PHLDB1, UBE2K, SLC43A2, ADRA2C, LCOR, YWHAG, FAM78A, CEP83, HDAC7, TNRC6A, MRM2, DCPH1, APOB, SLCO3A1, USP36, RMND5A, SAR1B, TMEM67, PAX5, MBLAC2, FBXO42, CSRNP3, NCKAP1, RPRD1B, CHMP1B, MIGA1, MAP2K6, TP53INP2, BCL10, KLHL31, BCL2L13, CCNJ, PYGO2, XPR1, SYNGR2, TBL1X, SP3, PLEKHA7, NUDCD2, FBXL4, ANKIB1, THBS2, RTN4, LMTK1, PIRT, ZNF706, LIPG, NXT2, CLEC2D, DCBLD1, ZFP30, USP6NL, NAMPT, SLC25A16, AVPI1, AK3, S1PR1, PRKAA2, ABLIM1, FAM133A, C1orf198, C2orf72, MMP16, FAM107A, PRPS2, PLCB4, FEM1C, GUCY1A2, SHOX, PHF13, CELF1, DAAM1, ARHGAP6, EIF2AK2, PNISR, EI24, CNN3, MAP4K2, DKK2, SHANK2, BCL11B, MECOM, RHD, MORC3, FBXW7, TACC1, GPRASP2, GRAMD1B, NUDT3, FOXQ1, IRF6, GNAI3, NRN1, FOXP2, INPP4A, CNOT6L, PCNX1, ZNF292, KLHL13, THAP1, RNF208, ZNF280B, KDM5A, WDR45, FZD3, KCTD2, AS3MT, DEPTOR, MCTP2, SOCS5, RNF222, DCUN1D1, ABCE1, PRDM1, DR1, S100PBP, DENR, DMRT3, RND3, C2CD2, PRR14L, PPP1R13B, MISP, CAPN5, SPEN, SDC1, BOD1L2, GRIK4, SPIN3, FRMD4A, PREPL, GPR135, ARID4A, DCAF12, SLC35G1, NNMT, ZC3H6, NKAPL, REV1, WIPF1, ME2, TXNL1, ENY2, YIPF4, UBXN7, FAM8A1, ZNF496, CITED2, FUT9, RALB, CASP2, GNAQ, DIXDC1, CHAMP1, RACK1, CNNM2, UBE2D4, SLAIN2, CMTM7, NHS, PAIP1, EPHA3, PBX2, GMPS, TAPT1, WNK2, RALGDS, HNF4A, ERBB4, SDC2, SLC35A1, PPP1R9B, TFAP2B, ADAM19, ZFC3H1, PRRT3, CASTOR2, PTAR1, SLC39A9, PDPN, PRUNE2, HAS2, PRKACB, KDM2B, TRIM52, SLC30A9, MTSS1, SLC4A7, RCAN3, SHOC2, H6PD, ELAPOR2, ZFAND4, DYNC1LI2, PRRX1, HMGCLL1, PRKAR2A, ARHGEF3, MOB3B, HHIP, SLC7A14, ZNF704, KPNA1, RAB3C, FMR1, RBM48, MAP3K20, KIF3B, USP24, SNX30, ANXA11, CBX2, FOXN3, NR4A3, ATXN7, EP300, PLD1, LIMCH1, ARID2, GABRB1, OGDH, TSPAN9, PANK3, SPTSSB, SYPL1, CEP85L

Column: jcav08p2643s2.xlsx-List_2-Unnamed_1
Caption: Supplementary Table S5  Click here for additional data file
Genes (630): PPP3R1, DOK4, RNF222, UBE2B, ADCY6, FXR1, MARCKS, CDC42BPA, LMTK1, MAP6, RPL10, TSPAN1, DENR, PALLD, GIMAP1, CAMSAP2, HOXA1, JAZF1, CCDC125, CHAMP1, KDM5A, CHL1, CD47, SH3BGRL, SLC44A2, INSR, DCUN1D1, SLC35A5, ARHGEF7, SPATA13, SAMD5, CD226, CLPTM1L, RNF43, KCNQ5, TMEM229A, RTN4, SLC1A2, ATP10D, CNST, ATP8A1, ATP1B3, PTGR2, KPNA3, NCBP3, GXYLT2, ZNF200, CBFA2T3, ACTR2, C21orf91, HEXIM1, MFAP3, PTDSS1, KIAA1217, INSIG1, DYNLT3, XBP1, PHF21A, NRCAM, EPDR1, TBC1D12, GMFB, SCML4, FRS2, NPTX1, DRC7, TENM4, CNTN1, COBL, RPAP2, AAGAB, C5orf22, DCUN1D4, ZNF367, TRABD2B, CEP250, BRMS1L, SPRY4, CCNJ, NRSN1, DQX1, AASS, MAP1B, FNDC3B, DSCAM, PPP1R9A, RGS17, RHOJ, OPTN, VAV2, SUV39H2, AEBP2, PCMT1, USP13, UBASH3B, ELL2, SETD7, L1CAM, MEGF11, CEP128, LDHA, FAM78A, DELE1, TP53INP2, LVRN, VASH2, EGR3, PLD1, LIN28A, FERRY3, SELENOI, EXOC4, NCALD, ZNRF1, TNFAIP8, ZFP36L1, ATP9A, PRUNE2, LRCH1, TAPT1, SLC35D1, MINDY3, UBE2Q2, GPR183, XPR1, VLDLR, PDZD4, TECTB, B3GALT1, DACT1, DENND6A, PTHLH, ATAT1, S100PBP, FAM20B, PEDS1, ADAMTS4, LRTM1, MDM4, GXYLT1, ZBTB37, TMEM245, KDELR1, FOXF2, CAMTA1, ZC3H12C, LASP1, MTCH2, CITED2, SLC2A3, MTA3, FGF9, PPP1R2, BCL2L12, BRWD1, HAL, SLCO3A1, LHX1, TUSC1, SPIRE1, STARD13, AASDHPPT, EDIL3, TOB1, NF1, FAM171A1, C6orf118, SEZ6L2, PPM1F, MECOM, ABHD13, AREL1, SAMTOR, FAM161A, RAB6B, GK, FAM120C, SEPTIN14, OSBPL10, AAK1, LRRFIP2, WFDC8, SLITRK4, DCC, FAM111A, ENTPD5, ZFAND4, ARHGEF2, KCMF1, OAS1, INO80D, PGR, ATF7, SMAD1, DIAPH3, N4BP1, MLLT1, MYH9, SKIL, KLF11, MYO1C, CLOCK, RHOBTB1, RELL1, DENND1B, NUAK1, TAF15, NCAPD2, ACER3, CYB561, TCEA2, TMEM115, ZBTB44, OPN1LW, MEF2C, KTN1, TMEM68, VPS50, TRPM6, TLL1, TNPO1, GPR158, MICU3, RASA1, HYAL1, MAN1A1, CUL5, FMO2, ARHGDIA, PPP1R1C, CCDC59, SLC7A14, CRACD, STOX2, CACNB4, MTSS1, SH2D1A, MSN, LARP4, PALS1, KHDRBS3, SP3, RECK, LITAF, RNF44, PCDH18, MAGI1, INTS5, NUFIP2, USP6NL, PRRG3, APBA2, ADAMTS18, MORN2, WIPI2, PBX3, TAGLN3, ZFC3H1, ZCCHC14, SERINC5, ZBTB24, PLEKHA8, ZNF706, WNT5A, CRISP3, ALDH6A1, SYPL1, RGL1, GRM5, MFSD6L, FAM168A, OTUB2, RARG, LMTK2, PDZD2, SLC7A11, ATAD2B, AGO1, EIF5, MBNL2, MAP1LC3B, INTS6, ADAM22, PIK3R5, GEMIN8, CDK1, SLC30A1, DTNBP1, CORO1C, MIMS2, ZNF280B, WASL, SC5D, RAB10, IL36B, POGLUT3, SLC35G1, SMKR1, DUSP22, NME1-NME2, EIF5A2, NECAB1, SRSF6, TSPAN9, SH3BP4, NPM1, CYLD, KLF13, EDNRB, MRTFB, VAMP3, DYNC1I1, FBN1, SLC39A9, EPHB1, LIMCH1, OCRL, BORCS8, MITF, PAIP2, GLI2, RGS5, DCAF12, DIPK1B, IGSF6, AK5, TJP2, SNX4, HMCN1, ARF4, SPAG9, LPP, LSM14A, PCMTD1, BACH2, YWHAG, CFL1, CD2AP, ELMO1, GOLGA8A, RMND5A, CD59, ZNF24, EBF3, FBXW7, PDPN, C9orf72, CTTN, GOLGA8B, TMEM64, CHMP1A, FOXN3, CNOT6, ANKRD44, PPIL1, PLEKHH2, SLC25A21, VPS26B, PARM1, EGLN1, GJB6, NUDCD2, MMD, BOD1L1, PPP1R13B, DENND5B, IGSF3, LIMS1, ASZ1, DYRK2, DMXL1, HIF1AN, PCDH8, SUPT7L, GPR85, ZXDA, GNAQ, SGMS1, TEX2, SLC4A7, PRKACB, FBXW2, PHF21B, NME2, LDB3, MAPK8, TACC1, BET1, THAP6, UTP25, MAK, NUMB, TMEM150C, SLC25A46, CHIC1, RAPGEF5, FLNB, GNPTAB, GRID2, WDR47, SYNDIG1, TRMT6, LOX, MSL2, SETX, CARF, CELF6, CDKN2C, SH3BGRL2, PAPPA, ZMAT4, GABRA1, PBX2, OOEP, ELAPOR2, KLF15, RDX, CCDC117, TMEM145, BOD1L2, OTUD6B, UNKL, SH3RF3, FMR1, ARCN1, ADGRL2, RNF208, CEP170B, FBXW11, PIK3AP1, CNNM3, MAPK9, FAM107A, EVI5, RPL15, ROCK1, TMEM50B, PPP1R13L, SGMS2, RPRD1B, CARTPT, RIMS3, TSNAX, RETREG1, TRIQK, SH3GLB2, CHST14, ACVR1, HBEGF, CCN4, RHD, GSPT1, SOCS6, IGDCC3, AQP2, APC, SHOC2, PRKAA2, CNMD, KHDC4, THAP2, ZFP36, LHX8, SEPHS1, CALD1, PF4, TMEM47, MISP, AJUBA, SLCO2B1, TXNL1, CHRNA4, LRRC55, RNLS, NCKAP1, CD96, PTPRG, AJAP1, FLRT2, SHC4, BCL2L13, SESN2, AP3M1, TP53INP1, GCNT4, BTLA, UBE3C, IRF2BPL, ADRA2C, FBXO27, DSG2, BMPR1B, SAMD4A, EPAS1, PRDM1, SNX30, ARSK, MSH4, IGSF10, SLC2A8, EMB, HMGCLL1, PHKG2, DNAJB6, BNC2, ARHGEF3, EIF3A, MOSPD1, PLEKHG3, LGSN, THBS1, FGD4, KCNIP1, GNGT1, PPM1B, SPAG17, FOXN2, COL4A4, IVNS1ABP, MAP4K4, PAFAH1B1, TOX3, POLR1F, HSBP1, AMT, FOXO3, SYNCRIP, ZC3H15, IKZF3, ARRDC3, ADAM18, NADK2, CNN3, TMEM52B, ZFP30, ADD3, BPNT2, KLF7, DAZAP2, HNF4A, PYGO2, RIOK2, CREB3L1, SEPTIN9, NT5DC3, ARHGAP6, NTNG1, SWAP70, WDR76, LRP12, HARS1, UGT2B17, STEAP2, ELL, CADM2, EPYC, NID1, AMN1, WDR44, BDNF, BMPER, CDK6, GLB1L, CCNY, DR1, KDM2B, CEP83, PRKAA1, ANK3, WIPF1, ADAM10, LRRC7, HYCC2, FAR2, ALG9, BHLHE22, NR5A2, ITGB8, TAGAP, CDV3, MAST4, YAF2, ADAM9, AHCYL1, WWC2, DOCK9, PCNX1, RNF212, TRIM37, VEZT, WHR1, EOMES, TCEAL7, IDS, TTPAL, PDS5B, RAB5IF, MBLAC2, MYO19, KCTD1, SERTAD4, ATF6, CHMP1B, ABHD17B, BAG4, TAF4B, NRN1, LRP3, MOB1B, SKP2, GIT2, ARMC1, RNF144B, PTGFR, MTREX, NR3C1, NSD2, SERPINB2, ULBP2, DYRK1A, PRICKLE2, SEPTIN7, FAM91A1, PASK, SLC23A2, PC, FLOT1, HOXA9, OPN1MW, THBS2

Column: jcav08p2643s2.xlsx-List_2-Unnamed_3
Caption: Supplementary Table S5  Click here for additional data file
Genes (1028): MAN1A1, ST6GALNAC3, KCNMB2, LRRC4, CTTN, LRP10, ADGRA2, DOHH, GJA3, CYB561, FOXRED2, SH3GLB2, GNA13, RAB35, ATF6, ZNF292, ROCK1, MYO19, GRB2, SLAIN2, TCP11L2, PABIR1, PCDH10, CNOT2, BORCS7, NR5A2, FBXO27, DKK2, SDC1, GPC1, FAM133A, SGMS1, ARF4, LAMC1, TRABD2B, TOB1, GIT2, BPNT2, ZFAND4, SPEN, FHL1, KLHL7, PNPLA4, TUSC1, VPS26B, GK, TEX2, PCGF5, IKZF3, RECK, EPYC, UNKL, CEP250, OAS1, RNF222, NUFIP2, PPP3R2, KCNIP1, SERTAD4, CENPP, ATG7, ACER2, TAGAP, OPTN, DYNC1I1, SLC35B4, FOXN2, BDNF, GLB1L, CCDC125, BOD1L2, PPM1A, NME2, MAP4K4, HNF4A, CBLN4, PDPN, ZNF24, KCNJ13, PLEKHA8, UBE2R2, PGRMC2, THAP2, L1CAM, FLRT2, DELE1, DCUN1D4, TMOD1, KIAA1549, AAK1, GNPTAB, HSDL1, SAMD5, CHMP1A, TSNAX, EPHB1, WSB1, ZC3H15, PRUNE2, SLC30A10, RGS17, GLI2, DUSP22, ANLN, GRAMD1B, ENY2, CRISPLD2, GPHN, ERG, DPY19L3, TNRC6A, IGSF3, SLC1A1, ELAPOR2, ANKHD1-EIF4EBP3, ZNF706, RIMS3, PPIL1, SOS1, EFNB2, RPL10, NKX2-2, ZFC3H1, MARCKS, GJB6, SLC25A16, KLHL2, TOPBP1, FRS2, CUL5, HYCC2, SEZ6L2, SAMD4A, UTP25, ETF1, SLC4A7, SPATA13, SFXN5, TMEM47, RD3, PLEKHA7, SOX2, UBE2B, RPL15, WDR44, EPAS1, ZBTB24, STK17A, ZBTB44, ACVR1, POGLUT3, GRID2, CA10, PAN2, PPP1R9A, SNX22, INSIG2, MYRIP, YWHAG, MYB, LIMCH1, GRM5, HARS1, ZBTB37, ZFP30, PABPC1L2A, KPNB1, C1orf198, NSD2, LHX8, NUAK1, LASP1, PRRT3, NPM1, CAMSAP2, EIF5A2, RNF4, FMO2, IVNS1ABP, CDS2, DMXL1, BPTF, AJUBA, MMD, UBE2L3, TUT4, TMEM115, TXNRD1, RETREG1, IFFO2, AASDHPPT, CAPN7, WIPI2, LRRC8C, KIF19, WFDC8, C5orf22, PPM1F, ZDHHC5, FBN1, CNGA3, CNOT6L, ZZEF1, IGSF6, SLC35A2, KPNA3, SLC1A2, TMEM68, TMEM218, HMCN1, TMEM106A, SORT1, YES1, STARD13, MISP, CYLD, TECTB, DENND2C, LRRFIP2, ASAP1, MAGI1, ADK, FAM13A, C6orf118, SOCS5, FN1, NAMPT, ME2, INTS6, ATXN1, KHDC4, CDC27, FAM107A, PRAF2, RNF144B, PPP1R2, CDK1, INSR, CD47, CD96, CDC42BPA, KIAA0513, ABTB3, ADGRL2, ABHD17B, LRRC55, EPDR1, BET1, BCL10, LDB3, MECOM, FOXN3, CYRIB, C21orf91, CHMP2B, MIGA1, DENND5B, RALGAPB, CLPTM1L, STK38, RHD, EOMES, MSL2, HOXA1, ANK3, PDGFRA, BMPER, SOCS7, EGLN1, GPATCH2, IGDCC3, WDR5, VANGL2, RAC1, GMFB, KLF7, CFL1, GNGT1, SLC16A9, VCL, MPP1, ZNF200, PKN2, CD226, RDX, OAS2, TAGLN3, FAM120C, COL5A1, PRPS2, ARHGEF3, ZNF451, ZNF189, NAGPA, USP5, SLC33A1, ALG9, TP53INP2, SEPTIN7, PTDSS1, ADAMTS4, CIAPIN1, SLC23A2, ADGRB3, LMTK2, MTURN, RAPGEF4, MSN, NMT1, WHR1, INSIG1, RAB27A, AZIN1, LPP, GPR158, PEDS1, MEGF11, NCKAP1, MED14, ELL2, PI4K2A, ADD3, DENND6A, PTGFR, PCNX1, SPATS2L, PAN3, PCMT1, TRIB3, SETX, LRP3, SLC6A9, SPRY4, NRF1, FAM78A, MTSS1, AQP2, CBFA2T3, WDR47, SYPL1, KIAA1217, MET, ARMC1, ISL1, RHPN2, ADCY2, HEXIM1, DOCK9, EMB, NPTX1, EGR3, PAFAH1B1, ARSK, RBM5, CHMP7, SH3BGRL, DSG2, AREL1, CRACD, ACAA2, NF1, SCARB2, SLC39A1, OGT, TAF4B, ABCD2, C2orf69, TNPO1, GABRA1, SLC35A5, GAN, TIAM1, KCTD1, PRRX1, SDC2, RNF208, MINDY3, GPR183, RAB10, CEP83, KLHL9, UBXN10, SH2D1A, SUPT7L, STAG1, BCL2L12, LDHA, LIN28A, SMAD7, MFAP3, ZFAND5, PIRT, PREPL, UCK2, ARHGDIA, SH3BP5, PDZD4, CNN3, C9orf72, GIMAP1, BNC2, INO80D, MYT1L, SS18L1, CEBPA, DQX1, DYRK2, MCFD2, WDR82, THAP6, PAPPA, OTUD6B, RHOJ, SPIRE1, SLC30A7, ZBTB8A, FAT3, SHROOM4, BABAM2, FOXF2, AASS, YIPF4, PPM1B, GABRB1, RALGPS1, NCALD, SRSF6, ADAMTS18, BCL2L13, MTERF3, RHOBTB1, PPP1R3D, ASCC1, APBA2, SESN2, RTN4, DNAJB6, KLHL13, DST, SMAD1, SHC4, CHST14, NAP1L1, ZMAT4, B3GALT1, KCTD2, CCDC117, PCGF3, SH3RF3, ELAPOR1, AP3M1, PDK4, SKIL, TBXA2R, BMPR1B, RALGDS, GJC1, LSM14A, MITF, SLC30A1, RIOK2, UBE3C, TP53INP1, ZFP36L1, DR1, DACT1, RMND5A, CD164, KLF15, COL4A4, TRIO, ELAVL4, CHMP1B, GOLGA8B, NTN4, SPSB4, CDK6, PIK3R5, STEAP2, ENTPD5, ITPR1, VAT1L, TARBP1, FERRY3, PRKAA2, RAB23, CAMTA1, TLL1, SLC35D1, DSCAM, PIK3AP1, COL25A1, HES1, PRP4K, ZFP36, DIPK1B, VAMP3, SIRAL2, AEBP2, RNF44, RNF43, F13A1, SC5D, PRICKLE2, CAPN5, CCDC88A, PAIP1, SINHCAF, TMEM50B, FXR1, PHIP, SELENOI, KPNA1, ZC3H12C, RNLS, GEMIN8, PRKACB, COBL, TRIM8, MORN2, MAPK1IP1L, MOSPD1, QSER1, PPFIBP2, SGK3, DNAJB9, DAZAP2, LIMS1, SLC39A9, GOLGA8A, MAPRE2, LRCH2, CBR4, OTUB2, C2orf72, SNX30, MMP16, PTP4A1, CDKN2C, SCN9A, DOCK4, SH3BGRL2, XBP1, SPIN3, ACTR2, FGF9, SCML4, AS3MT, ALDH6A1, MAPK9, FOXP2, PAFAH1B2, BOD1L1, EP300, PLEKHG3, MEIS2, USP36, CNOT6, BMP2K, NR3C1, SEMA6D, PRKD1, NUDT21, TMEM67, APLN, EDNRB, APC, NTNG1, TSPAN9, SH3RF2, NFASC, GATA6, SPAG9, MTREX, GCNT4, SLC25A10, MAPRE1, S100PBP, THBS2, RGL1, SAR1B, TRIQK, OOEP, HYAL1, ZMPSTE24, WDR76, HDAC9, DDTL, ARCN1, SLC35G1, HAS2, IKZF1, ARID4A, SATB2, PCMTD1, PPP1R12A, MAGEL2, RAPGEF5, KCNJ5, SUV39H2, RAB5IF, SPAG17, KLHL31, AHCYL1, VASH2, ADAM10, PRDM1, DYNLT3, GPRASP2, AMMECR1L, NRN1, KTN1, OSBPL2, AMN1, CITED2, SH3BP4, DMRT3, MED1, KCNC3, APPL1, MAP1B, PASK, TNS1, KDM5A, ZFP36L2, DOK4, FOSL2, DCBLD1, CCNJ, HOXA9, GSPT1, TENM4, MTDH, ATF7, WWC2, PDE7A, PALLD, MYH9, FOXO3, KDM2B, ATF7IP, SLC44A2, AMOTL2, FAM20B, RAB6B, OPN1MW, DERL1, WASL, FBXW7, ABHD13, NIPBL, FMR1, EXOC4, IGF1R, EEA1, TRMT6, KDELR1, FAM91A1, NME1-NME2, CGGBP1, CNNM3, VAV2, N4BP1, MYO1D, CELF6, SLCO2B1, CCN4, GNAQ, CELF1, NRSN1, HDAC2, LRRC7, FAM161A, TMEM245, KLF13, PARM1, ATAD2B, NCOA4, CSE1L, EIF3H, TOX, SESN3, CRTC1, SLC35C1, GPR22, CHIC1, ADGRL3, SHOC2, PBX3, RFTN1, SAMTOR, FAM111A, SYNCRIP, GLRA3, MAK, TMEM145, CTDSP2, TMEM150C, MEOX1, MEF2D, NR4A3, VLDLR, CYCS, BHLHE41, ZCCHC14, CALD1, PEG10, BAG4, TNFSF11, ARHGEF2, PPP1R13L, PRRG3, PC, ARHGEF7, PRDM16, ELMO1, ARID2, OPN1LW, SOCS6, KCNQ5, KIF3B, PBX2, EBF1, CD2AP, ZC3H6, ELL, FAM167A, SPTBN2, TAPT1, ZCCHC3, ATP9A, ATP1B3, CHST11, ADAM9, CLOCK, ULBP2, CALCR, FAM171A1, FGD4, COG3, GPR6, CHRNA4, PAIP2, TAOK1, SLC2A8, DYNC1LI2, RARG, FLOT1, RALGPS2, DCAF12, SNX4, STOX2, AJAP1, PPIL6, NUP50, POLR1F, GXYLT2, SLC25A46, GPR85, MOB1B, TRIM37, CLCN5, TRPM6, TTPAL, CAMKK2, CHAMP1, TCEAL7, LRTM1, DNAL1, ZNF398, NRCAM, FBXW11, CRISP3, DUSP1, CFAP418, MLLT1, PLPPR4, NUMB, UBASH3B, SWAP70, TAF15, PHF20L1, BHLHE22, GABBR1, DENR, RNF212, ESYT1, PTGER3, PLEKHH2, PPP3CA, SEPTIN9, VEZT, NXT2, LARP1, EXT1, ZNF280B, SLITRK4, SLC2A3, NUDCD2, SEPTIN14, UBXN7, TACC1, PTGR2, UNC13C, CNST, MORC3, USP6NL, FZD3, PLD1, KLF11, SP3, HBEGF, THBS1, SNAP23, CADM2, IER5L, SCN2A, CNTN1, CDV3, IDS, INSL5, IRF2BPL, ANKRD44, SHOX, PHF21A, XPR1, CSRNP3, QKI, PRKAR1A, ITGB8, ANP32B, TAT, SLC9A2, LVRN, PPP1R13B, LCA5, CYP1B1, RGS5, ELAVL2, PRKAA1, LHX1, LGI1, PYGO2, IGSF10, HIF1AN, SPAG1, EPB41L4B, PLAG1, MAP6, BRMS1L, ZNF367, EIF4EBP3, PTHLH, TPST2, CAMK2N1, PPP3R1, EIF5, ARHGAP6, AVPI1, MORF4L1, FIGN, RPRD1B, TMEM229A, PDZD2, TTC39A, INTS5, ANKRD27, CC2D2B, ADAM22, REV1, SERPINB2, MYO1C, SLC4A1, SETD7, CHL1, POU2F1, DYRK1A, PTCHD1, TGFBR2, PIP5K1B, ATP10D, LITAF, TBC1D12, MEF2C, CEP170B, EPHX3, PDE7B, TRPC4AP, CNMD, KLHL28, PHF13, RPAP2, EIF3A, MRTFB, EBF3, NMT2, MTCH2, PSME4, CORO1C, MSH4, ANXA11, ADCY6, USP24, TNFAIP8, PLCG1, ATP8A1, JMJD1C, SEPHS1, ANGPTL1, PABPC1L2B, BTLA, SOX6, AK3, MLX, USP13, RELL1, SMG5, PRKCE, CEP128, MRM2, LRCH1, CACNB4, TMEM41A, DICER1, FNDC3B, OCRL, AAGAB, LRP1B, NID1, RND3, TJP2, LOX, PFKM, KCNN3, ACER3, PHAF1, PDS5B, BACH2, CYB5B, ATP8A2, ADRA2C, EVI5, PCDH18, CHST1, PLCB4, TOX3, KCMF1, CDC73, WASF2, MBNL2, NECAB1, ADAT2, ZHX1, BRWD1, SLC7A14, CADM1, DTNBP1, NT5DC3, CREB3L1, EIF3J, FRMD5, HSBP1, PDE4D, PTPRG, INPP4A, ASZ1, ATXN3, BICD2, MAP1LC3B, WNT5A, FNBP1L, CCDC59, BCAT2, SLCO3A1, FAM168A, PLOD2, EPHA7, ZNF697, OSBPL10, SLC18A2, BRPF3, ARRDC3, ARHGEF12, REPS2, FLNB, TXNL1, KHDRBS3, RASA1, MBLAC2, LMTK1, NHS, LRP12, GXYLT1, ZNRF1, SLC43A2, DCUN1D1, YAF2, UBE2W, FAM110B, UBE2Q2, DIAPH3, DCUN1D3, AGO1, PCDH8, TMEM64, GPR135, LGSN, CHST10, CCNY, FOXQ1, TSPAN14, JAZF1, CELF2, ABCE1, PHF21B, SYNE2, GPR173, NCAPD2, LARP4, AK5, RAB3GAP2, SGMS2, SBDS, PPP1R1C, GDF6, WIPF1, HMGCLL1, SCUBE3

Column: jcav08p2643s2.xlsx-List_3-Unnamed_1
Caption: Supplementary Table S5  Click here for additional data file
Genes (422): SOCS7, TBL2, WFDC6, PTPRO, BAHD1, CRY2, MRGPRX2, DLG1, TRIM47, KIF1B, CAPN3, SMARCC2, PI4K2A, IL33, SEPTIN3, EVC, SHPRH, SASH3, SAMD12, ABCC10, CASTOR1, HIGD1A, SLC35D1, RABGAP1L, THBS1, FGD6, SATB2, ZBTB22, PKP2, SYT9, HSF4, PAPLN, TMEM184B, CEP41, RAD18, MTHFS, HOOK2, TK2, MACC1, PTDSS2, TIPARP, KRT9, INPP5K, GABBR2, GALNT10, SPPL3, FGFR2, HLA-DRB4, TBC1D13, SLC28A1, LIN7C, GPR68, ACBD6, XKR5, DVL3, GOLIM4, RHD, KCNJ10, NFYA, ARHGEF7, USP36, LRRC19, CDR2L, GRK3, ATP8B4, CSNK1D, HDAC5, CREB3L3, SLC7A1, HNRNPUL1, SLC36A1, MAB21L3, PLA2G15, SORBS2, PCSK1, MRPS16, CERS3, HDAC1, SZRD1, CHMP1A, PTPN20, SAXO2, ADAMTSL5, PLXNA1, HP1BP3, LOC389831, GID4, TMEM250, HLA-DRB5, UQCR10, EMB, SRP72, FOXP2, CBS, VPS52, PMM2, SPTBN2, CREB3L2, ING5, BCAP31, MXD3, CSNK2A2, ST20-MTHFS, MBOAT7, SGK2, HLA-DRB1, ADGRL1, UBR4, ZNF740, SNN, PLEKHA6, EDN1, NCCRP1, FAT4, C14orf180, DMBX1, DACT2, SMCO3, TTL, SLC12A5, CBLN3, PPME1, AP1M2, MTUS2, KIT, KRT38, GBP4, PIK3IP1, SCN4B, SMIM2, MYRIP, HIVEP3, ATP1A2, MED15, ARRB1, GPR107, FADS1, RAP1GAP2, MAGEE1, HS3ST5, IQSEC3, MARK1, KLHL25, MBL2, CAPN15, C5orf47, SLC16A2, ITPR3, SCARA5, PCDH20, BMP8B, SACK1F, MYH9, ZNF805, WNT3, RAB6B, SLC25A23, HEPACAM, TSPAN9, SSR1, P2RX5, PDE6A, EXD1, TMEM127, SNAPC3, TET3, SRGAP3, PSMB2, PACSIN1, EPPIN, PIP4K2C, TAF8, BSPRY, PPP2R5C, RBMS3, MFAP1, SHISA9, CREG1, SMAD3, WFIKKN2, GSTM5, RNF38, SYT7, AKAP1, SACS, PODXL, JPH3, EMC10, PPP4R3B, N4BP1, LGALSL, LRRN1, GGT7, CD34, MAPK10, KDM5A, RAB12, ZNF318, WDR41, ZNF189, CXCL14, NDST2, DMAC2, PIGZ, PLD1, PASD1, SEPSECS, FOXM1, WIPF2, TBC1D8, PA2G4, FAM78A, DBNL, ZNF2, RECQL, CD93, SLC6A16, KLF6, KCNA6, UBR7, MBD2, RASL10B, MYOM3, ACVR2A, CALN1, LRRK2, SMG1, LPAR1, HAL, ADARB1, LGALS3BP, CA7, TGOLN2, OTOF, EHD3, CDK2AP2, KCTD15, TMEM25, PEG10, DNAJB5, SYPL2, HLA-DRB3, SCN1B, FAM168A, VPS45, SPOCK1, CNNM3, YPEL2, HPS5, CD300LF, NXPE4, TBL1X, SAMD5, PRPS1, NFKB1, DENND2D, DLGAP4, LIX1L, GOLPH3L, USB1, SNED1, ADAMTS1, MRPL4, MRTFB, ACY1, SHISA4, KCNN3, SYNPR, GRAMD1C, CACNG1, XDH, TNFAIP1, DORIP1, CD47, ALDH3A2, CFTR, CHCHD2, RELT, STEAP2, MCU, CAMKK2, MAML2, SLC6A8, TMEM201, RLIM, SYNGR3, C1QA, RTL6, SHISA5, FBXL16, MAT1A, CELF1, STPG1, HRH2, ADCY1, SPTBN1, BCR, DCAF17, CDH23, CPLX3, CHST12, CCDC9B, SLC30A6, SHISAL1, ADCK2, CTBS, IFNAR1, NUP50, CPNE2, NECTIN1, CFL2, LRRC46, TP53I11, ARMC8, RORA, ANKS6, CDIP1, USP46, ATP6V0A1, TRIM33, MARCHF5, EDEM3, ACTR2, KREMEN1, PRC1, ZIM2, DCTN5, LIN9, CSGALNACT1, SSTR2, GRIA1, C3orf70, RLF, FIGNL2, TRPM2, TTC7A, DHCR24, SSBP1, CD22, FUT4, PKD1L2, STRN4, CNTLN, ANKS1A, ST8SIA5, CTNNBIP1, MYO5C, CCKBR, ATXN7L1, TMEM164, CD209, ATOX1, ILRUN, GATA2, SPIRE1, CRTC3, RNF185, KBTBD11, ZNF185, CCNT1, TMEM229B, HAPSTR1, RAG1, JADE1, EIF5B, CILK1, FAM110B, CDCA7L, PARM1, VPS26A, PTPRD, FRMD6, TAB1, ARHGEF38, SELENOP, SLC45A4, RANBP6, RNF212B, MERTK, KCNG4, SIAH2, PIKFYVE, AAK1, LRRC59, RS1, FNDC5, DCDC2C, UCMA, DDX39B, MPEG1, TBC1D24, VSNL1, ARHGAP40, MDM4, TRIM67, KCNA7, KMT5B, CYB5D1, B4GALT6, ZNF623, TBC1D5, RCL1, FAM219A, LEP, RAB18, CNTN2, SLC25A15, PJA2, RPRD1B, ANKS1B, ANKRD46, ESYT2, THSD4, PRR5L, VAMP2, TSPYL5, HMGA1, ZMAT3, TNFRSF1B, CRAMP1, ADAMTS15, PHC2
